Paper: PMC5870625
Source: Rummagene, which extracts columns of genes from supplementary tables. Genes are given as human symbols even where the study used another organism, and not in the table's order.

Column: btx082.nxml--Kinases
Caption: between 30 different kinases regulated in 62 different perturbations with publicly available phosphoproteomic data (**Table 1**)  Human kinases displaying specific regulation—up or down—in perturbations quantified using high-throughput phosphoproteomicsAKT1PRKCAATRCAMK2AALKMAPK3,ABL,LCKATR, ATMAKT1, BRAF, EGFR, MAP2K1, MAP2K2, MAPK1, MAPK3, RAF1EGFRMAPK14MAP2K1, MAP2K2MAPK1PRKACAAURKAAURKBPLK1MTORPIK3CARPS6KB1ROCK1PDGFRB, PDGFRA, BRAF, RAF1, FLT1, FLT3, FLT4PDGFRA, FLT3LRKK2FLT4, FLT1BRAF
Genes (17): AKT1, ALK, ATR, AURKA, AURKB, BRAF, CAMK2A, EGFR, MAPK1, MAPK14, MTOR, PIK3CA, PLK1, PRKACA, PRKCA, ROCK1, RPS6KB1
